Paper: PMC12702959
Source: Rummagene, which extracts columns of genes from supplementary tables. Genes are given as human symbols even where the study used another organism, and not in the table's order.

Column: fphar-16-1714796.nxml-TABLE_2-Protein_name; fphar-16-1714796.nxml-TABLE_3-Receptor_name
Genes (9): EGFR, ESR1, HIF1A, HSP90AA1, PPARG, PTGS2, SRC, TNF, TP53
